Paper: PMC9552826
Source: Rummagene, which extracts columns of genes from supplementary tables. Genes are given as human symbols even where the study used another organism, and not in the table's order.

Column: fonc-12-975261.nxml--Chemokines
Caption: (39). Among TDSFs, chemokines are the main components regulating the recruitment of MDSCs ( **Table 2**)  Major chemokines involved in regulating MDSCs recruitmentCCR2CCR5CCR1CX3CR1CXCR2CXCR1/2CXCR4
Genes (9): CXCL2 CXCL1 CXCL8 CX3CL1 CXCL12 CCL15 CCL2 CXCL5 CCL26

Column: fonc-12-975261.nxml--Receptors
Caption: (39). Among TDSFs, chemokines are the main components regulating the recruitment of MDSCs ( **Table 2**)  Major chemokines involved in regulating MDSCs recruitmentCCR2CCR5CCR1CX3CR1CXCR2CXCR1/2CXCR4
Genes (6): CXCR4 CCR2 CXCR2 CCR1 CCR5 CX3CR1
